Gene lists read by software from the paper's tables and supplementary files (Rummagene). Names were converted to human gene symbols, whatever the organism studied; row order is not kept.

Genes (19): BAX BCR CD80 CDKN2A CEBPA CLEC7A COL1A1 CREBBP CXCR3 ITGA1 ITGAX KIT MAPK8 NRP1 PECAM1 SHMT2 SPP1 TOLLIP TXNIP
Column: 262_2024_Article_3908.nxml-Table_1-Name

Genes (35): ATF2 C3AR1 CCL14 CCR1 CCR5 CD70 CDK4 CHEK2 CPA3 CREBBP ERBB3 FCER2 ICAM2 IDH2 IKBKE IRAK4 JAK2 KRT18 LBP LTF MAP3K1 MAPK8 MME NFATC3 NRP1 PDCD1 PIK3CG PRDM1 RB1 SPP1 SPRY2 SRC TNFRSF14 TNFSF13B TOLLIP
Column: 262_2024_3908_MOESM1_ESM.pdf-3-SMARCA4

Genes (35): BAX BCL2L1 BRCA2 C2 CCL21 CCL3 CCL4 CCL5 CD3E CD80 CD8A CDH1 CDKN1A CDKN2C COL1A1 CTLA4 CTSS EGFR ERBB2 FASLG IGF1R IL13RA1 IL15 IL1A IL2RB IL2RG ITGB2 KIT MMP9 PDGFRA PLA2G1B PSMB9 PTK2 TERT TLR2
Column: 262_2024_3908_MOESM1_ESM.pdf-6-Name

Genes (28): BAX BRCA1 C2 C3AR1 CARD9 CCL14 CCL21 CCL7 CD14 CLEC7A CLU COL1A1 CPA3 CXCL14 CYBB FCER2 ICAM2 IGF1R KIT KRT18 LTF LY9 NLRP3 NRP1 SPP1 TLR2 TNFSF11 TXNIP
Column: 262_2024_3908_MOESM1_ESM.pdf-16-Name

Paper: PMC11699166
